Paper: PMC4227755 (part 2 of 2)
Gene lists read by software from the paper's tables and supplementary files (Rummagene). Names were converted to human gene symbols, whatever the organism studied; row order is not kept.

Column: supp_gku1036_nar-02136-v-2014-File013.xlsx-A_eRNA-Nearest_Ensembl_1
Caption: SUPPLEMENTARY DATA
Genes (2023): RNF112 RNF114 SAT1 LITAF HDAC11 RGS9 CHCT1 ANKRD30A NT5E NUAK1 TUT7 ZNF217 PTGER4 C5orf63 ZFHX3 EPAS1 FAM241A CCR5 E2F7 NRROS AKTIP VAPA ITPRID2 RIPOR1 PRR20A BMERB1 B4GALT5 GNS SCRG1 TNIP2 AGTPBP1 TMEM212 CDKN3 CCDC85A NEDD1 BEND7 NOTCH2 CLINT1 EMC2 ARID1B FOXA2 RGS3 NR3C2 APOL3 MDFIC LSM14A GNAI1 TM6SF1 IL13RA2 SEC24D BPNT2 ARMC5 HOOK2 TMTC3 TMPRSS5 PCDH7 COL16A1 LRRC37A SLIT2 CTNNA1 NDUFB4 GATAD2A DOCK10 SPTBN1 KLF7 FGFR1 FOXN2 RNASET2 NXT1 TSHZ3 GPR132 HSD17B10 ZBP1 CCDC174 SPMIP3 PDE3A BCOR ADAM23 ANXA5 TPTE2 TBC1D22A SSTR1 BPGM TRDN PRSS54 LSM4 USP51 GGTLC1 BASP1 CHRD CLDN24 CHSY3 LPIN3 STX16 CCNI GADD45A KBTBD3 DGUOK CAV1 PAQR8 PLCB4 JAG1 RFPL4B CSNK1A1 STARD13 TENT5C GASK1B ARAP3 DNMT3A UBAC1 GATA6 REEP3 ROBO1 ASB7 LMNB2 KIAA2013 PLXNA1 BLM STK38L DNAH5 BBC3 IGFBP2 WDR75 ARMC3 ING3 KIAA0040 SEMA3D DOCK9 SPRED1 DIPK2A TNFRSF10D SFSWAP MYO1H TPRKB SLC7A7 ZFPM2 SLC40A1 FGD4 ZNF706 SEC14L1 TYRO3 RBMS3 NMD3 SYT13 AGO2 EED FOXP1 EIF2AK1 PRSS48 GLDC MPDZ CFAP300 CALM1 PHB1 ECI2 LMX1A RAB7A RAI14 ZSWIM2 MTAP RD3 TSC22D2 NEDD9 TLE1 SOCS6 LRRC74A SYT9 C12orf71 RORA TARS1 LGALS3 PTBP1 NECTIN1 HMG20A SNX18 ENDOD1 HTR1D CEMIP2 PTP4A2 ACTL6A LYST FAF2 RNF24 NEDD4 EPHA7 IFNB1 IL6 HS1BP3 ZC3H15 ANKRD9 CHRAC1 LHX2 LIPC SMARCC1 IER5 ZBTB18 PHACTR2 PRKCA NOAZFP SYT14 YWHAG CCDC88A SULT1B1 CCDC196 SOX13 EFNB1 IBTK SH3D19 RARB GPR39 CYB5B PGS1 MKKS ITGB3 CWC27 P2RY1 NDUFB11 IFNGR2 EGLN3 TM4SF18 PTPRM ZNF778 H3-5 DMRT1 MAP3K10 EEF1E1 RRAS2 MARK3 CYYR1 DDR1 ROR1 SEMA6A H3-3A LYZL2 GFPT1 GDAP2 UCHL5 INSIG2 CAPNS1 PPCDC MAD2L1 LYPLAL1 MSN KCNU1 JUN FABP6 CDK1 B3GALT2 TMEM62 TRABD2A MAS1L SLC2A3 ARHGAP12 ENC1 ANO1 RNF38 LFNG ARID5B ZFP64 HSPH1 PTPRU PRSS23 ASB4 ZNF521 EPHA4 SLC45A1 CD2AP DCAF4L2 SNX9 IFFO2 RAP2B TANK POMGNT2 LRRC8D EIF2S2 CHST5 ZNF623 RRP12 ZBTB16 SLC32A1 USP17L10 RBM47 OSBPL11 TSPAN13 LIPF ZNF438 CD83 BMP2 CMTM6 ZNF629 HMGA1 HNRNPR QSOX1 NUDT7 GIMAP5 CA4 ATXN1 DRC8 MPZL2 TBCC ZMYND8 ATOSA STK32B NAV1 SLC38A2 RNASE10 DOK5 WSB1 HPCAL1 COL6A3 MCTP2 NUDT14 PTPN3 PRKD3 NRXN1 RHOBTB1 PANX1 TMEM244 SOX7 NTSR1 RTN4 GLIS3 OBI1 NMI TMSB10 ICOS ZNF846 TMEM164 GRB10 MCAM CLEC14A SNTB2 CYTL1 ATP5PF KATNAL1 BRSK2 BANF2 GYS2 PDIA4 CHD3 PLVAP STK25 RXFP2 MEGF10 FAM50B MANEA CDYL AKR1E2 NOVA1 TYW5 AKR1A1 EDN2 CRYGN APCDD1 ATP23 JAK2 MAB21L3 HMGN3 TUBG2 HINT3 FRMD6 PIGT SLC25A13 C5orf24 PDP1 TLX1 CD44 SLC10A6 GRXCR1 ZNF532 NDFIP1 NRP2 FLRT2 RAB33B RGMB SNX32 HIBADH ZBTB20 PLA2G3 SCARB1 ELN METTL27 MMUT RGS1 OXR1 SNRK UCN3 ARAF PRR16 KCNF1 ZMYM1 ASXL1 SLC2A9 ITPRIP HDIP1 TMIGD1 RAB12 SAV1 AP2S1 SPRY1 PHLDA3 PIGY FAM124B SLC5A11 PGRMC2 AHR CRELD2 ABCA1 SHROOM1 MYO18A AP1G1 SEPTIN8 LPIN2 MKNK2 TEKT2 AGTR1 SLC4A7 GOT1 SOX12 ZNF469 PTPRK FXYD4 CCDC86 ANXA1 PRSS3 SLC30A5 MSMP SOX2 LDLRAD1 VCAM1 HSD17B12 SPTLC2 ITGB1 LAMP1 UBR2 NANOS2 PHKB BMP10 QPCT MYO3B HRH1 LEO1 OR1D5 SIM2 TUBGCP3 UTP11 KLF6 MEDAG METTL4 PAGE2B PRRC2C TACSTD2 FAM180A LTA4H ZNF804B GAPVD1 CLMB GRTP1 TNFAIP3 CTBS HSD17B4 TMC1 KCNJ15 LAMC1 VWF MACC1 FZD8 KLF15 MRPS18A F2RL1 HLA-E DNASE2B ADCYAP1 MTNR1B SERBP1 COL5A1 WDR13 COL6A1 SMCO1 AMER3 CSF1 CLDN10 SPATA31H1 FSTL4 ZNF251 GPR143 INPP4A SCEL EMP1 MXI1 TNS3 GSE1 TMEM98 PCDH1 AP1M1 TMEM100 TENM4 HIVEP2 CAMK2G TINAGL1 RIPK1 CDC42EP1 CDKN2B SPATA31G1 TPD52L1 SHC4 ARL11 ZC3H8 CBS SYPL1 IGLL1 SLC16A5 LNPEP CYTH4 JMJD1C SOST KLF11 GABRE CTSB KLF10 DIP2C ELOA AKAP13 ADGRE5 TLK1 CAVIN4 RBFOX2 OCLN RLN2 PTCD2 RFC3 CLEC18C OAZ2 COL13A1 GHITM TREH CTLA4 AMOT PRDM5 TCIM ELF4 STPG2 LAMA4 PDGFB FCHO2 XXYLT1 SP1 TINAG SLC25A30 ACP7 SMAD2 ASAP2 GAB2 TNFRSF11A EXOC6 PRTFDC1 TSPAN2 ATP1A1 ANGPTL4 ARL4C TBC1D1 USP12 ZFAND5 PRELID2 EGLN2 TNFRSF1B CSNK1A1L PFKP IRF2 SEPTIN5 MCHR2 HSPG2 RND1 GLTP TULP4 KHDRBS1 PDLIM1 SLC46A3 PLLP FREM3 CDK6 LRRC70 SDC2 SH3TC1 PDE4B PTPRJ GCG MB21D2 NEGR1 C2CD2 INPP1 FAM241B LRP1B PSD2 KYNU SOX17 CSNK1G3 SEMA6B AMZ2 RUMY2 FSCN1 KIAA1671 YES1 ANXA10 NEUROD1 SASH1 ZNF449 PDE5A CP SF3B1 YTHDC2 ZNF496 PEG10 C5orf46 ASIC1 ARRDC2 PROC VPS26C LUZP4 AKT3 AGPAT3 CDCA7L VIM NEURL3 SCAF8 SOX21 ADGRB3 NNMT IRGC LIPG PTGDR SAP30 KLHDC4 MYBL2 BNIP3L C1GALT1 GNE ADAMTSL1 SIM1 MELK TIE1 ETV4 OPTC SSBP3 PRR14 EFNA2 PFDN1 GSG1 ACAA2 BICRA PITRM1 ARIH1 NPSR1 LRRFIP2 TMLHE ADGRL2 MCM5 HGF ATF7IP RFPL3 WEE1 NNAT RUNX1T1 KIF3C XTBD1 ZIC1 SNX2 RB1CC1 OTUD4 RASA2 RGS4 AREG GRIN1 TMCO5A NCOA5 RHBDD2 GJA1 NOC4L FOXP4 UBE2E1 POMP NOX4 ZFP36L1 PDCD6IP CPEB4 IER3 DGLUCY NPR2 PHF20 LRP12 EPS8L3 SYNPO2 MAP2 ZBTB7A AMPD2 WDR26 TRMT9B BBS12 MCTP1 FNDC3B MFAP5 SLC25A47 NCOA1 FGD5 SHANK3 UBASH3B CCN1 EVI5 CDC42BPB CCNYL1 CEP126 MMP13 RNF130 RREB1 KIF13A BSDC1 LRMDA METTL2B CCDC34 ANAPC1 SEMA4B FOXB1 YWHAE TTC29 QSOX2 VEPH1 GHSR RIN2 PLPP3 CACUL1 TRIB3 PNMA3 MRPL33 ADAMTS18 TNFSF10 ACBD3 LINGO1 FN1 TNFSF9 ETS2 MUC2 ULK4 ZMAT3 INO80C GRAMD1A EFCAB14 PCMTD1 SLC45A3 DNAH17 RILPL2 CRP PMAIP1 MMRN1 KRT80 CDIN1 TRAPPC9 MYH9 TRAF1 ST3GAL6 TRUB1 SYTL2 MAFB PIK3CG ACTR2 KCTD15 VDAC2 TTC39B LRIG3 ARPP21 PPP4R1 SGO1 RASGEF1A ST3GAL1 STMN2 IPO7 UBE2H TMEM17 DMRTA1 ARHGAP27 PLA2G4A GJA3 ERGIC1 PMEPA1 OSTN HECTD1 KRAS YWHAZ NENF FOXD2 KDM4C PTHLH ZNRF2 GNG11 TMEM47 MTM1 CD9 SLC9A8 CFAP299 RALGAPA2 HMOX1 TNP1 KLHL8 TGFBR2 BCL3 CDCA4 TOP1 PLXND1 BMP6 LTBP2 TUBB2A RASSF9 MYSM1 CDK5RAP3 PCSK1 DEGS1 SSR3 WASF2 MRGPRX2 CHD6 LSG1 NAB1 BCKDHB FBXW7 C6orf118 SORL1 SERPINE2 CBLC FTH1 HSPA9 COL8A1 ARSJ IRF2BPL PABPC1 POM121L12 FBXO11 TNKS SDC1 CRISPLD2 CDR2L MAT2B C1QTNF7 NSMAF THBD RAPGEF2 CAMK2D GSDME C2CD4A RAG2 NIBAN2 RBPJ TFAP4 UBE2Q2 PTPN18 PARK7 YWHAH RALBP1 MFHAS1 CLEC18B NMBR H1-7 MRPS30 DHX35 BCAS4 SVIL FGF2 NHSL3 ECHDC3 TMEM260 IFNGR1 ENPP6 DDX1 CLIP2 PSTPIP1 GSAP SP4 SLC19A1 PPP1R1B TRPC7 SMAD7 SERHL2 PLK4 POFUT3 ARX POU2AF2 GATD3 MADCAM1 ATP6V0A1 MINDY3 SHCBP1L ADAM19 CIBAR2 MYADM CT47B1 SPOCK1 SDHD PGBD4 SESTD1 MTX2 RGPD1 CNEP1R1 CFAP161 AFTPH RASGEF1B JCAD FBXO28 GML TIAM1 LRRC30 RPA4 CDK17 DAOA CD200 PRNP MED30 SRRM3 EFEMP1 CDH20 RESF1 EFNA5 MLPH SALL4 MATR3 TLE3 KIAA1549L STXBP1 SIGLEC6 ZDHHC7 NDUFV2 B3GNT7 IGF2BP3 COL4A1 KAT5 FGFRL1 DUSP4 CTSZ MBL2 PCDH17 PFKFB3 ESCO1 PRKD1 CHD9 ENO1 GRHL2 SQOR PDLIM5 PICK1 RHOT1 ZNF33B STX2 BTBD16 PMFBP1 EIF4G3 PRICKLE2 STAC PURG ZNF318 PCDH10 SMIM20 TIPE1 ZBTB35 TPM1 STRA8 BHLHE40 MEIOC SPOP SEC11A CCDC190 PALMD CREB3L1 ESRP2 DNAH6 PYGB SEPTIN11 FOXL2 RMDN2 STOM FGF1 ABHD4 VCL ARHGAP26 ANKDD1A HIPK3 CSK RNH1 TERB2 OXGR1 ZSWIM6 TPST1 BBS10 CHST15 ADCY7 ACTB NEK2 ENSA MYH15 FBXW11 CDH23 RFC4 INTS1 SHISA3 PRDM1 EOMES PDHX LAPTM5 IGSF23 MN1 CLXN NINJ1 HAAO NRG1 NKX2-6 CFAP95 MED14 CLEC10A ASB1 PEX2 VIPR1 KLF13 NYX ZNF704 EID3 TARBP1 TGM2 TSPAN15 PELI2 MEF2C PIGU ARHGAP31 TENT5A LRATD2 KCNMA1 IRAK1BP1 S1PR1 PXDC1 B4GALNT4 SH2B3 FOXI1 ACTBL2 SLC22A23 SYCE1L LBR GIMAP2 NCF4 TACC1 SUMF1 PPP3R1 HABP2 TMEM45B SRP54 MMADHC MYCT1 ZMIZ2 PPP1CB YPEL2 GUCY2D FNDC3A UST GTSF1L FBXL5 TRIO ITLN2 CAST CCDC80 ADAM28 STMN1 CARD18 MBNL1 SMYD2 DYRK1A CFL2 PTGFRN GNPDA1 ALKBH3 ITGAV PSMG1 C1GALT1C1 C7orf25 NHSL1 HNRNPF LHFPL7 GPRC5D TMTC1 TEX46 NR2F2 PRICKLE1 PTGS2 NUP153 LACTB ZC3H3 F2R ADI1 GXYLT1 MARCKSL1 ITSN2 P2RY2 TSEN15 SHISAL1 ANKRD10 HYI PLEKHG6 CXCR4 ZNF77 RIPK2 CIMIP1 RFPL1 PIM1 NOS1AP ZNF133 AKR1B10 PROX1 BCL2L11 ZRANB1 CCN6 XIRP1 PODXL SLC1A1 FOXK1 SAMD13 OSBPL8 RASSF2 VXN PLXNA2 QDPR RASA3 ADO ACKR3 TKT ARMC9 ME3 ACTG1 ID3 MTSS1 RCN1 HOMER3 PLK2 CD34 SLC7A13 CCDC179 SERPINH1 DNAJC13 LDLR MGST2 CCNE1 BEX3 STOML3 CCNA1 OSGIN1 TRHR MYC SNED1 IFNAR2 PSMA6 RAB11FIP5 INCENP MYOZ2 IGFBP3 RAB3IP TRIM56 WSCD1 SLC20A1 PEDS1-UBE2V1 ESM1 SLC16A11 TOB1 MAP3K7 POU1F1 DAW1 CAMSAP2 C2CD4B SPCS3 SYNM RNF157 CCDC85C TPRA1 TEX44 RASSF6 ZNF557 RAB40AL CTSC FOXL1 FOXD4L4 SLC26A4 NEK6 AIM2 OXA1L COLEC12 SFRP1 ZCCHC14 SOCS3 CD55 CXCL2 ARHGAP35 ACSM6 PLCG2 IL33 TBX3 MAP2K3 SIPA1L2 DUSP5 ABRA PHF10 MAGEB18 OCIAD2 L3MBTL3 PYDC2 HSF2 ETS1 HERPUD2 MSTO1 FGGY TTC14 GARNL3 NUAK2 AMOTL2 CENPN APPL2 AMN1 CLDN23 VGLL4 EPHX1 ATG16L1 SMCO2 THSD1 IL1R2 TEK COPB1 SETBP1 KDM2B SPAAR TUBA1A NUDCD1 BIN1 LRFN3 PTK2 AKAP11 CD180 PLEKHO2 CCND1 MC4R FKBP1A CCR7 RHOJ CYP1B1 RAP1B UNC93B1 ZCCHC2 CARD10 STK11 ZNF608 RNF19A RASD2 TCEAL1 IMPA2 MMD MECOM DENND1B H6PD TRAK1 FZD1 SPHK1 ELOVL5 MAP1B ANKH SLC47A2 ITPRIPL2 ERMP1 AMIGO2 ARHGEF28 RNASE3 CYB5R3 POC1B RDH14 ITPR3 CDCP1 ASL PLAT MTIF3 TRAM2 OASL TUBB6 MGAT4A RHOH ITGA6 GCNT4 TNFRSF11B PLEKHA1 FAM135B ANKRD50 FAM117B CNTN3 FAM161A SKIL RCOR1 ABI3BP CPN1 LIF HECW2 WWC3 IL10 IPO8 ELF2 DDIT4L VRK2 NFKB1 CELSR1 XPO1 FOXG1 NFKBIA GPD2 NPY2R CDV3 RAB3GAP2 TCN1 COL5A2 TMEM181 KCNN2 HMHB1 NEB MIS18A OSGIN2 GBE1 TRAF3IP2 LRFN2 CRIPT FAM181B NEK7 TMED10 PLET1 CNR1 KCNA4 CTDSP2 CDC42BPA TGFBI TECPR1 CCDC112 ZNF32 FCRL5 CDC42EP3 CNOT11 SIRT5 VIT RAP2A RNF4 STC2 TRIB1 GARIN1B DUSP7 INO80D DMRTA2 CCDC91 HAO1 GIMAP4 UNC5CL KANK1 RNASE2 SYNE3 NOCT OTOGL SPOPL C9orf50 PRSS22 OSTC TRIM28 ELFN2 ARL2 RAB11A CDH2 ZNF502 ARHGAP5 CALML3 MACIR BMPER PCIF1 CLTB FH DYNC1H1 BTG2 IRF2BP2 SPEF2 NDRG4 CASP3 PTMA SYT1 RARRES1 CCDC57 PNPT1 CHST12 IYD CORO2B STK39 ASB9 RIOK2 MRTFB BLOC1S4 ZMYM6 PJA2 PADI2 CDK13 IER2 UGP2 DLG1 TOP6BL WBP4 EIF4A2 TCF20 SPP2 ZC3H12C SERTAD2 GMPR CAVIN1 RP1L1 CERK SEMA3A KRT24 FAM193A RNF19B TSN TRIM69 ZNF639 BOLA3 NDST1 ZBTB32 ALOX5AP KLK15 SPRY4 PTTG1 GJB1 ASIP PMP2 DCN DOCK6 PRP4K SMC3 GATA2 KCND2 RUFY4 RAB10 ZFAND2A ABCC2 RFC2 BDH1 SLAIN2 HORMAD2 CHRNA9 SLC38A4 OR9Q1 SRBD1 MFSD12 PROKR2 NYNRIN PROSER2 SETD7 NAA25 C16orf95 KCNV2 MGAT5 SSTR4 CLIC4 MLN TRPV2 ATP6V1G3 DNAJC12 RGS7 SOCS5 RP1 PBDC1 MFSD11 ABLIM3 PSME4 TFCP2L1 LARP1 ADAM17 PLSCR4 SLC25A26 PIK3R1 NRGN GLIS2 SEL1L3 CEP68 ARHGAP20 DMBT1 DDX10 ARL4A CLPB MDH1 EDN1 SS18 OR4D9 GYPA ZNF267 MITF PTPN1 SLC14A1 CXCL8 KCNJ16 SRD5A3 RPS27A RGS21 GRAMD1B DPYD TIPE3 HNRNPA1L2 NFAM1 TNRC6C ATP8B1 FOXJ2 C5orf15 RYK COL18A1 STMND1 SH3BP4 ZNF648 EGFR HMGA2 OR5B17 SCG2 SLC16A14 PCDH19 CBR4 EXTL3 TAF1A CYP26B1 MCFD2 CLDN1 PIWIL4 GADD45B SERPINB2 PSEN2 DNAJB12 SH2D4B STMN4 SRP9 LRRFIP1 MAP4 NCKAP5 SLC27A3 CDYL2 CTXN3 SYS1 GIGYF1 HAND2 TBX18 SYVN1 CBX4 MTHFD1L ITGA5 PLSCR5 APTX RHOB GNA12 GUSB AP3M2 GSDMC FOS METTL15 ZNF227 CCND2 CHD7 ETAA1 TBL1X NEIL3 ALOX12 MMP8 INHBB NDUFS4 THRA USP4 EGFL7 CABLES1 HNRNPLL ZNF853 SNAI1 MICAL2 RPRML ZNF396 WBP2 TPP2 ANKRD7 HACE1 GLRX DBX1 HDAC7 DENND4A TRIM33 OR2K2 FSIP2 CEBPB CTNNB1 PLAU UBIAD1 RAB23 LPP PGF SLC35G2 GPRIN3 TLE6 CNOT12 PAM CDKN2AIP RAPGEF5 CLN8 MRTFA NCOR2 ALDH8A1 TVP23A BMAL1 TMEM236 ITPKB ZEB1 CD69 PRR15 SH3RF2 ATP6V1H HAPLN1 KLHL36 GRHL3 NDUFS5 SMARCA2 TIPARP TNFSF11 ADGRL4 CD93 ODF1 AHCYL1 PKDCC RFX8 GOLGA6A NDFIP2 ADAMTS6 ELF1 RPTN PLPP1 KLHL29 SERPINB1 FOXC1 DUSP1 GNPNAT1 TMEM200A CELA3B MAP10 SPRY2 LRRC32 CDKN1A PCK1 UTRN GRAMD2B RPL39L TRPS1 SIRPA GADL1 WRNIP1 RAB1A SEMA3C C6orf15 ABHD17C RUNX2 SBNO2 MYLK2 CUX1 ACOT11 ATG101 TRIM29 RC3H1 UTP18 PRMT2IP LRRIQ3 CXCL13 CRABP2 MPHOSPH8 VSIG1 SUN1 APLN MFSD1 NKAIN1 ASGR2 ZSWIM5 RAB27B CDC50B CLDN14 CEP250 TTF2 MOGAT1 COPG1 NAMPT LEMD3 SAXO6 NOX3 CDR2 PDGFA HDGFL1 ZBTB5 DMAC1 TM4SF1 MEF2A BCAR1 PKN2 CNIH3 MYRIP ST8SIA4 C12orf75 SERPINE1 SENP5 ABCB5 STAM2 SRGAP1 CDK5RAP2 FLNB CDCA7 SUCNR1 TSPAN5 FRZB CD36 DDR2 CCL2 DUSP10 BMPR2 ATP1B3 BTBD3 ETV3L HDDC2 KLHL42 METRNL CLMP DACT1 FBXL7 DLX2 BMP4 SEPTIN9 CPT1A ANAPC4 ZNF692 TNFRSF21 UAP1 ANKRD55 RMP64 MAGEA4 EPM2AIP1 DKK1 LRRC75A MSRB3 ID1 C1orf87 SPSB1 JADE1 SCN10A STIP1 DEFB136 TBC1D15 LDLRAD4 SOX8 SLC38A6 TMED2 SMU1 CBX7 ZFP36L2 ABCA8 SLC17A6 CDC23 ZNF79 DDIT4 CXXC1 TNRC6A FBN2 SMOX FCHSD2 DAB2IP RPS14 USP25 FASLG H1-1 SRRM1 KRT78 JAK1 GPC1 PLCH2 CALCRL CNKSR3 CDC27 EEPD1 LDHA PRXL2B FRMD3 DPYSL3 SUSD2 TIMP2 FAM107B SMAD3 CCN2 CPNE8 CCL1 SP7 TBCA SAR1A BCL2 TLNRD1 KICS2 GPAT3 RBBP8 KDR COL3A1 ADAMTS20 EPHA2 CTAGE1 PREP SYTL4 ITPR2 FZD9 PREX1 MAMDC2 FGD2 MED13 JPH3 PFDN4 HELZ EXOSC9 ATE1 KLF4 SMPD1 NFIA SFMBT1 CAVIN2 HS6ST1 BOC EXTL2 CTHRC1 TASOR CEP162 RAC2 TP53RK CDC42EP2 GRAMD4 MIDEAS DCBLD2 LMBR1 C4orf33 CPO COL1A2 NAV2 PAX8 PRMT6 GJA8 CNTN5 GEMIN2 LMO2 TMEM158 PICALM LATS2 FAM9C SIK1 ASH2L ZNF684 SOX4 EPHB3 VPS54 TSC22D3 INSIG1 NR5A2 KLF2 DUSP6 RAD23B MORN3 STIM2 EGFL6 KITLG CDS2 HLF CD27 PARD3B SORBS2 CITED2 EIF2B2 RRAGB MAB21L4 SOCS1 APLP2 NRP1 TERF2 MAX SNAI2 ENOX1 HMCN1 UPP1 KRR1 TAF1B CEP120 UACA AZIN1 GSTA3 SMIM15 CGGBP1 TM4SF20 RAB40A MAST4 IMPG1 ADGRF1 COX7A1 POGZ TOB2 CFAP126 EPHB4 EEIG1 ASAP1 MYEOV RAI1 SPARC MMP2 HLA-DOA BUD13 AKR1B15 TAX1BP1 ABHD12B SLC39A8 IGFBP1 FAR2 MTURN ADGRG6 AP4E1 ADIPOQ GLS DKK3 MYL12B GRK5 SNRPN FSIP1 SGIP1 TNRC18 SLC12A2 TMEM170B SWAP70 KCTD12 PP2D1 TFPI FZD5 TUBA8 AGR3 LAMC2 LCMT1 PRELID3A NABP1 RND3 NDRG1 NUP160 MSRB2 C5 TTC7B FAM3C TXNDC2 FAM171A1 GALNT7 SMAD6 MRPL1 DAB2 MOG RANBP6 ADRB1 SERP2 ANPEP PRDM7 FAM156B SRPX BLTP1 PWWP3A EMCN YWHAQ BNC1 KL TUSC1 VANGL1 PLOD2 GAP43 CHKA SCOC ALDH1A1 DENND3 ORC5 CHSY1 FGD1 IL7 KLF9 SIGLEC15 PDK4 ZNF800 ERRFI1 ABCC4 TEF THSD4 TTYH3 ANKRD17 NAP1L1 NOTCH4 NCF2 CCDC83 HVCN1 TLE4 GIP TFAP2D WAS SAMD9 MEIS2 ZNF185 MNS1 ALCAM CDH17 SRGN GLOD5 YTHDC1 ATP13A3 RFLNB LSM6 LETM1 CYB561 IPO5 LYZL1 ESX1 KIF4B TLR4 BANP GATA5 C8orf48 EIF4H PNMA2 SDE2 NOM1

Column: supp_gku1036_nar-02136-v-2014-File013.xlsx-C_Coreg_compartments-Unnamed_1
Caption: SUPPLEMENTARY DATA
Genes (136): GLS LAMP2 ODR4 IL6ST ARPC5 PCDHGC3 CALCRL LRRC8B GMPS CUL4B RPL39 TRMT1L POC1B PTX3 PCDHGC5 IVNS1ABP ASNSD1 SLC40A1 NHSL1 PLPP1 MTREX TPR METTL18 MIER3 C1GALT1C1 MAP3K1 WTAP TIPARP GNG11 OSGEPL1 CEP290 STAT1 DUSP6 KCNAB1 TTC23 ZNF326 ESM1 SYNM TMTC3 PDE4D FAM171B HDAC3 NKAP TNFAIP3 FCHSD1 ARAP3 TSEN15 RNF14 HECA SETD9 NKRF PCDHGA10 GNPDA1 CXCL8 CCDC117 NR3C1 KLHL13 TCP1 PGRMC1 POC1B-GALNT4 PMS1 MEF2A GALNT4 RLIG1 VEPH1 SELE LAMC2 ZBTB33 NAB1 DELE1 CXCL1 GPBP1 YIPF5 GPX8 LAMC1 ACAT2 WDR75 EDEM3 ATP2B1 PLK2 UBE2A PCDHGB7 TTC28 TFPI2 GULP1 PTGS2 IL13RA1 CXCL3 BET1 TFPI PCDH1 SCYL3 LRRC8C CITED2 SSR3 NDUFA1 FIRRM PITPNB COL5A2 LRRC8D HSCB CCNL1 SPRY4 SOD2 CASP4 PCDHGC4 PLA2G4A INPP1 ITGAV LONRF3 RNF113A SLC33A1 MCTS1 HEBP2 ABRACL NDFIP1 PERP ORMDL1 MRPL18 DHX29 CXCL2 CASP12 NABP1 REPS1 SNX18 RNF2 XBP1 WDR44 DIAPH1 SMG7 DHX9 ZC3H15 UPF3B KITLG SLC25A5 SLC38A9

Column: supp_gku1036_nar-02136-v-2014-File013.xlsx-C_Coreg_compartments-COMPARTMENTS_VEGF-DOWNREGULATED
Caption: SUPPLEMENTARY DATA
Genes (299): GLI4 TAS2R30 ZNF517 GPRC5A RHOT2 IFT38 CLEC1A RPS2 RIOX1 NOS3 NSMF H1-5 ECI1 RHBDL1 PGF TMUB1 ABCF2 CCNF DNLZ ZNF410 MANSC1 RPL8 CREBL2 WDR90 FBXW5 IL32 H2BC15 HOXA2 NUBP2 HCFC1R1 IFT43 H2AC16 KCTD5 TTLL5 NMRAL1 CORO7 GIMAP6 FBXL6 HMOX2 TIGD7 H2BC14 EXOSC4 ZNF200 ABCD4 PAXX H4C13 PHPT1 DPH7 WDR24 H2AC14 NPC2 ZNF598 GIMAP8 FAM234A PLEC EGFL7 MAN1B1 H2AC15 TRAF7 NUDT16L1 NDOR1 UNKL PSEN1 GIMAP1-GIMAP5 STYK1 DNASE1L2 INPP5E CARD9 TOR4A METTL26 RECQL4 ZNF707 UBALD1 TAS2R14 H3C10 ZNF205 RPUSD1 SRRM2 ROGDI GPAA1 FLYWCH2 TAS2R50 PIGQ PKMYT1 TAS2R20 SLC52A2 NAA60 TNFRSF12A ANTKMT LRRC24 WFIKKN1 PGAP6 ATP6V0C TMEM250 H2BC17 MPG CREBBP THEM6 ARRDC1 YBX3 TONSL ENTR1 TMEM141 PMPCA EDF1 TBL3 GFUS PYCR3 GLIS2 PAPLN CAPN15 EEF1D EXD3 LRP6 TMEM204 DLST DIPK1B ZNF251 CDKN1B SCRIB NHERF2 APOLD1 GSDMD COQ6 ZNF263 RBM25 LTBP2 NELFB TEDC2 ETV6 TAS2R10 TELO2 NME4 TSR3 ZNF597 CDIP1 ZSCAN32 CIAO3 E4F1 DNAJA3 HOXA9 NPDC1 CHPF2 CHTF18 RNPS1 ANAPC2 STUB1 FCF1 TAS2R19 CAMSAP1 H3C11 CYC1 RHEB MLST8 EIF2B2 ACYP1 PARP10 ISCA2 NAPRT DNASE1 MAF1 AREL1 PAQR4 MGRN1 NPRL3 GABARAPL1 NUMB GFER AMDHD2 JRK FASTK ZNF775 MRPL41 MRPS34 CATSPERQ PNMA1 TIGD5 TUBB4B SKAP2 HOXA7 MIDEAS AGAP3 CPSF1 ZFP41 HSF1 RAB40C H2AC13 SNAPC4 PPP1R16A PRKAG2 ABCB8 NUB1 HOXA3 H3C12 HOXA11 NME3 PAM16 CORO7-PAM16 UQCC4 RAB11FIP3 LY6E PGP GRINA SHARPIN TMEM203 NACC2 C8orf82 RNF151 NOTCH1 KMT2C UAP1L1 GIMAP2 FAHD1 THOC6 EMP1 CRAMP1 RHBDF1 RABL6 H4C12 NRBP2 MAGOHB HOXA6 SEC16A H2AC17 GALNT11 DUSP16 FLYWCH1 ERG28 DPP7 NRARP FOS HOXA5 DGAT1 MRPL28 NEK9 ZNF7 C8orf33 VPS28 HOXA10 EME2 WDR97 ZFYVE1 GIMAP4 C8G PSCA MLH3 HOXA4 ZNF250 SLC4A2 DECR2 GIMAP7 HAGH UBN1 YLPM1 LUC7L NAGPA BRICD5 CLCN7 ZMYND19 JMJD8 GLYR1 ZFTRAF1 AXIN1 H2BC13 REPIN1 ZNF75A MAPK8IP3 ZC3H3 MROH6 NDUFB10 PUF60 H4C11 GNPTG TSC2 GIMAP1 SPSB3 LRRC14 RPS6KL1 ZNF623 ELOB TRAF2 MSRB1 SSNA1 TRAP1 ZNF500 GPSM1 EHMT1 ZNF174 LOC728743 COMMD5 MRPS2 DDX47 TAS2R13 ZNF16 UBE2I TMED10 TAS2R31 AGPAT2 ZNF34
